Source: Rummagene, which extracts columns of genes from supplementary tables. Genes are given as human symbols even where the study used another organism, and not in the table's order.

Genes (28): AR CCND1 CDK4 CDKN1A CDKN2A CEBPB CKAP2L COPS5 CSF2 E2F1 E2F4 ESR2 FOXM1 HGF HRAS KRAS NUPR1 PCLAF PPARD PTGER2 RABL6 RB1 TBX2 TBX3 TGFB1 TP53 YY1 ZBTB17
Column: mmc5.xlsx-Table_4_Kap1_upstream_regulator-Suppl_Table_4_Top_50_predicted_upstream_regulators_of_Kap1_RNAseq_data

Paper: PMC12447327
